Gene lists read by software from the paper's tables and supplementary files (Rummagene). Names were converted to human gene symbols, whatever the organism studied; row order is not kept.

Genes (835): ABCC9 ACAA1 ACTA1 ACTL7B ACTR6 ACTR8 ADAM12 ADAM15 ADAM2 ADAMTS13 ADAMTS5 ADCY8 ADCYAP1 ADGRF5 ADGRG1 ADM ADRA1A ADRB1 AFAP1L2 AGAP2 AGBL1 AGXT2 AIFM2 AJM1 ALDH1A2 ALKAL1 ALKAL2 ALX1 ALX3 ALX4 ANKRD18A ANKRD27 ANKRD30BL ANKRD63 ANXA2R APOBEC1 ARHGAP17 ARHGAP44 ARHGAP9 ARHGEF17 ARHGEF26 ASS1 ASTN2 ATOH1 ATP9B AVIL B3GAT2 B4GALNT2 BARHL1 BARHL2 BARX1 BCL11B BDH1 BDNF BHLHE23 BMP3 BMP4 BMP7 BNC1 BOC BTC BTG4 BTNL8 C1QL2 C1QL3 C1QTNF7 C2CD4A C2CD4B CABIN1 CACNA1B CACNA1G CAGE1 CALHM6 CAPN12 CAPZA3 CASP10 CATSPERZ CAV1 CAVIN1 CBLN2 CBS CBX8 CCDC13 CCDC82 CCDC91 CCL28 CCNA1 CCND2 CCNO CCNY CD14 CD37 CD8A CDH7 CEBPA CELSR3 CEMIP CERKL CFAP52 CFAP90 CGB7 CGB8 CHAT CLDN5 CLDN7 CLDN8 CLIC6 CLPS CNDP2 CNGA3 CNIH3 CNN2 CNR1 CNTN4 COCH COL12A1 COL14A1 COL23A1 COL24A1 COL2A1 COX7B2 COX8C COXFA4L2 CPAMD8 CPNE5 CPNE7 CPNE8 CPPED1 CPT1A CPT1C CRABP1 CRABP2 CRACR2B CRB3 CRHR1 CRHR2 CRIM1 CRYBA2 CRYBG1 CTDSP1 CTDSPL CTNNA2 CTSV CUZD1 CXCL12 CXCL6 CXCR4 CYP1B1 CYP24A1 CYP26A1 CYP26B1 CYP27A1 CYP27B1 CYP4X1 DBX1 DCHS2 DCLRE1C DDAH2 DDIT4L DDN DDR1 DDX6 DENND2D DHRS3 DLEC1 DLX1 DLX5 DLX6 DMRT1 DMRTA2 DNAJB7 DNAJC22 DOK1 DPEP2 DPPA2 DPPA3 DPYSL5 DRAXIN DRGX DSC3 DSP DUSP22 DYDC1 DYDC2 ECEL1 EFEMP1 EFEMP2 EFNA3 EFNA4 EFNB2 EFS EGFLAM EGR2 EGR3 EIF2A EIF4E3 ELAVL4 EME2 EML2 EMX1 EMX2 ENC1 EOMES EPAS1 EPB41L4B ERCC3 ERVMER34-1 ERVV-1 ESAM ESPN ESR1 ESR2 ESRP1 ESRRG ESYT3 EVA1C EVC2 EVX2 F2RL1 FABP6 FAM110C FAM163A FAM184B FAM209A FAM209B FAM20A FAM24B FAM43B FBF1 FBN2 FBN3 FBXL8 FERD3L FEZF1 FEZF2 FGF11 FGF12 FGFRL1 FHL2 FLI1 FLOT1 FLT3 FNDC1 FOXA1 FOXA2 FOXB1 FOXB2 FOXC2 FOXD3 FOXE1 FOXG1 FOXI2 FOXI3 FOXL1 FRMD4A FTMT FXYD5 FZD10 FZD2 FZD7 FZD8 GAD1 GALNT17 GATA2 GATA3 GATA4 GATA5 GATA6 GBX2 GCM2 GCNT2 GCNT7 GCSAML GDA GDF6 GDNF GFI1 GGN GHSR GIMAP7 GJB2 GJD4 GK2 GLB1L GLB1L3 GLI2 GLT1D1 GMPPA GNA14 GNAI2 GPR153 GPR25 GPR27 GPR37 GPR62 GPRC5B GPRC5C GRM3 GRM6 GSAP GSC GSX2 H1-0 H2AC1 H2AC16 H2BC1 H2BC10 H2BC13 H2BC18 H2BC3 H3C10 H3C11 H3C12 H3C3 H3C8 H4C13 HAND1 HAND2 HAVCR1 HCN4 HES2 HES3 HES5 HES7 HEXB HEY2 HHIP HLF HMGA2 HMX3 HNF1B HNF4G HNRNPF HNRNPL HOXA1 HOXA13 HOXA2 HOXA4 HOXB3 HOXB4 HOXD1 HOXD13 HOXD3 HOXD4 HOXD9 HPS1 HRAS HRK HS3ST3A1 HSPA2 HTR3D HYLS1 ICAM5 IFNL4 IGF2BP1 IGF2BP2 IGFBP7 IHH IL17RB IL1R1 IL20RA IL23R IL2RA IL37 IL5RA INSIG1 INSL4 INSRR IRAK3 IRF4 IRX1 IRX2 IRX4 ISL1 ISL2 ITGA5 ITGA8 ITPKA ITPKB ITPR3 ITPRID1 JPH4 KCNA4 KCNC4 KCNH3 KCNIP3 KCNJ12 KCNN1 KCNS3 KCNV1 KCTD1 KDM2B KIF12 KIF2B KIT KL KLF1 KLF2 KLF4 KLF5 KPNA7 KRT37 KRTAP17-1 KRTAP19-6 KRTAP24-1 KRTAP26-1 KRTAP6-2 LAMB1 LAMP5 LARGE2 LBX1 LBX2 LEF1 LHFPL3 LHX1 LHX6 LHX8 LHX9 LIMD2 LIN28A LINGO2 LLGL2 LMO7 LMX1A LOXHD1 LOXL1 LRAT LRATD1 LRFN5 LRRC3B LRRC56 LRRTM1 LTBP2 LTK LVRN LY6H LY9 LYPD1 LZTS2 MAD2L2 MAFB MAGI1 MAL MAP3K7CL MAPK11 MDFI MDGA1 MECOM MEOX2 MEX3B MGA MGAT4D MICA MICB MINAR1 MISFA MLNR MLPH MMP15 MN1 MNX1 MOB3B MORC1 MRGBP MRPL36 MRPS34 MSR1 MT1HL1 MTCL2 MX1 MYADM MYB MYD88 MYG1 MYH13 MYO15B MYO3A MYOD1 MYRIP NAA11 NACA2 NAGPA NAGS NANOGNB NAPSA NAT1 NAV1 NBPF12 NDNF NDUFS6 NEFM NELL1 NEUROD1 NFE2L3 NKAIN2 NKX2-1 NKX2-2 NKX2-3 NKX2-4 NKX2-5 NKX2-6 NKX6-1 NLRP2 NLRP3 NME3 NOS1 NOTCH3 NOTO NOTUM NPAS1 NPAS2 NPBWR1 NPM1 NPR3 NPY NPY2R NR2E1 NR3C2 NR5A1 NR5A2 NRIP3 NRN1 NRXN3 NSD1 NTRK1 NUP210L NXNL2 NXPH1 NXPH2 OBSCN ONECUT2 OR10H1 OR10H5 OR11A1 OR2A12 OR2A7 OR2AE1 OR2AG2 OR2Y1 OR4D9 OR5C1 OR8B4 OSR2 OTP OTX1 P2RY2 PACSIN3 PAICS PAK1 PARVB PATZ1 PAX1 PAX6 PAX9 PCDH8 PCED1B PDE6B PDE6C PDGFA PDGFB PDPR PDX1 PEAR1 PEG3 PER1 PHOX2B PIEZO2 PITX1 PITX2 PKDREJ PLAAT3 PLAUR PLBD1 PLCZ1 PLEC PLIN2 PLLP PLTP PLXNB2 PMP22 POTEF POU4F1 POU4F2 POU4F3 PPM1N PPP1R3G PRDM12 PRDM14 PRDM16 PRDM6 PRDM8 PRKCG PRLR PRMT1 PROB1 PROCA1 PROM1 PROS1 PRR15 PRRX1 PSCA PTGER2 PTGER4 PTGR1 PTGR3 PTPRA PTPRN2 PTPRT PTPRU PTTG1IP PYDC1 PYY RAB11FIP3 RAB34 RAB37 RAB6B RARG RASD1 RASGRP2 RASSF10 RAX RBFOX1 RBM24 RCN1 REC114 RFX4 RFX8 RGMA RGS20 RGS9BP RILP RIOK1 RIPK4 RIPOR1 RNASE10 RNASE11 RNASE12 RNASET2 RNF17 ROR2 RPGRIP1 RPP25 RSPO2 RTN2 RUNX2 RUNX3 RYR2 SACK1B SALL4 SAMD11 SCGB3A1 SCP2D1 SELE SEPTIN10 SERPINB3 SERTM1 SFMBT2 SFRP1 SFRP2 SH2D4A SHANK1 SHH SHISA2 SHISA3 SHISA7 SHISA8 SHISA9 SHOX2 SIM1 SIX1 SIX5 SIX6 SKAP2 SKOR2 SLC16A11 SLC18A3 SLC25A52 SLC27A6 SLC2A14 SLC2A9 SLC35G2 SLC35G3 SLC39A12 SLC44A5 SLC5A4 SLC6A16 SLC6A2 SLC6A5 SLCO1B3 SLU7 SMOC2 SNTG2 SOCS3 SORCS3 SOWAHA SOWAHC SOX14 SOX17 SOX18 SOX30 SOX7 SP8 SP9 SPATA31D1 SPHKAP SPINT1 SPINT2 SPIRE1 SPRY4 SPTBN1 SREBF1 SRRM3 SSBP2 ST6GAL1 STAC2 STC2 STK3 STX8 STXBP6 SUN3 SVIL SVOPL SYCP2L SYK SYNM SYT6 TAFA4 TAL1 TAS2R40 TBR1 TBX1 TBX18 TBX2 TBX20 TBX5 TBXT TCEA3 TCF7L1 TDRP TES TET1 TEX101 TFAP2A TFAP2B TGFBR3L TGIF2 THBD THNSL2 THSD7B TIMD4 TLL2 TLNRD1 TLX2 TMC5 TMEM102 TMEM121B TMEM132C TMEM171 TMEM176A TMEM176B TMEM200B TMEM45B TMEM63A TNFRSF10D TNFRSF9 TOX2 TP73 TPD52L1 TPO TRADD TRIL TRIM47 TRIM58 TRIM72 TRIML2 TRIP4 TRPV6 TSACC TSHZ2 TSLP TSPYL5 TTC34 TTI2 TUBAL3 TUSC1 TVP23A TWIST1 UBXN2A UCN UCP2 UGT1A10 UGT1A6 ULBP1 ULBP2 UNC5C UNC5D UROS VAX1 VGLL2 VPS25 VSX1 VSX2 WHRN WNK4 WNT11 WNT16 WNT2B WNT3 WNT6 WNT7B WRAP73 WT1 WWTR1 XPNPEP3 YBX2 ZAN ZFHX4 ZFP1 ZFP2 ZFP36L1 ZFP64 ZFYVE28 ZIC1 ZIC4 ZIC5 ZMYM2 ZNF141 ZNF273 ZNF292 ZNF516 ZNF580 ZNF600 ZNF710 ZNF732 ZP2
Column: vdae023_suppl_supplementary_table_s4.xlsx-Sheet1-DIPG-694

Genes (804): ABCC9 ACBD3 ACSM4 ACTA1 ACTL7B ADAM2 ADAMTS13 ADAMTS15 ADAMTS20 ADAMTS5 ADAMTSL3 ADH1C ADH6 ADRA1A ADRB1 AGXT2 AKAP10 AKR1C3 AKR1E2 ALDH1A2 ALDH1A3 ALDH3A2 ALOX12 ALX1 ALX3 ALX4 AMPD3 AMY2B ANK2 ANKMY1 ANKRD27 ANKRD33B ANKRD36 ANKRD54 ANKRD63 ANXA2R AP1G2 AP3M2 APBB1IP APOBEC1 APOM ARHGAP17 ARHGAP25 ARMH4 ARPC1B ARSJ ATOH1 ATP2B4 ATP9B AVIL AXIN2 B4GALT7 BAHCC1 BAIAP3 BARHL1 BARX1 BCL6B BHLHE23 BIK BOC BPTF BRK1 BTG4 BTLA BTNL8 C12orf76 C17orf75 C1QL2 C1S C2CD4B C4BPA C6 C9orf57 CABS1 CACNA1B CAPZA3 CARD8 CASP10 CATSPERZ CAVIN1 CBR1 CBY3 CCDC82 CCDC85C CCM2 CCN6 CCNY CD14 CD163L1 CD200R1 CD37 CD69 CDCP1 CDKN3 CDX2 CEBPA CELF2 CELSR3 CEP250 CERKL CFAP20DC CGB7 CGB8 CHAT CHODL CINP CLDN10 CLDN11 CLDN5 CLDN7 CLEC14A CLEC2A CLEC4C CLIC6 CMTM7 CNDP2 CNIH3 CNN2 CNR1 COL18A1 COL24A1 COL6A3 CORO6 CPAP CPNE8 CRABP1 CRACDL CRACR2B CRB3 CRHR2 CRIP1 CRYBA2 CSF1R CUL4A CUL7 CYP1B1 CYP26A1 CYP26B1 CYP2D6 CYP4B1 CYREN DAD1 DCC DCHS2 DDAH2 DDN DDR1 DDX55 DEFB131A DHX9 DIO3 DLX4 DMRT1 DNAJB7 DNAJC28 DNAJC8 DNALI1 DPPA2 DPPA3 DPRX DQX1 DRC9 DRGX DSG1 DUOX2 DUOXA2 DUS1L DUSP22 DUSP28 EBF2 ECEL1 ECHDC3 EGLN3 EIF3D ELL3 ELP3 EME1 EN1 EOMES EPB41L4B EPHX3 ERCC3 ERG ERVV-1 ESAM ESPN ESR1 ESR2 ESRP1 ESRRG ESYT3 ETF1 ETV7 EVA1B EVA1C EVX1 EXOC2 F2RL1 FAM107B FAM13A FASTKD4 FAT4 FBF1 FBXL13 FBXL5 FBXW9 FCGBP FERD3L FGF12 FGF4 FLAD1 FLI1 FLNC FN3K FOXA2 FOXB2 FOXE1 FOXF1 FOXF2 FOXG1 FOXI2 FOXI3 FYRD1 FZD1 FZD10 FZD2 FZD7 GABRA4 GABRA6 GAD2 GALNT17 GARIN2 GARIN4 GATA2 GATA3 GATA5 GBA2 GBX2 GC GCM2 GCNT2 GCSAML GDA GDF6 GDF7 GDNF GFI1 GFRA1 GFRA2 GFY GGN GHITM GHRL GHSR GIGYF2 GIMAP7 GJB2 GK2 GLB1L GLT6D1 GNS GOLGA3 GON4L GPM6A GPR37 GPR62 GPR65 GRAMD1A GRB7 GRM6 GSX2 GTF2H5 GUCA1C H2AC16 H3-5 H3C6 HBE1 HBG1 HCN4 HELT HES2 HES3 HHEX HHIP HHLA2 HMGA2 HNF1B HNRNPF HNRNPM HOXA1 HOXA2 HOXB3 HOXB4 HOXC5 HOXD1 HOXD3 HOXD4 HPSE2 HRAS HS3ST3A1 HSF4 HSPA2 HTR1B HTR3E HYDIN IAPP ICAM5 IER3 IFNL4 IGF2BP3 IGFLR1 IHH IL18BP IL18RAP IL20RA IL23R IL37 IL5RA INSL4 IRF4 IRX3 IRX4 IRX5 ISL2 ISLR2 ITGA2B ITPKA ITPR3 ITPRID1 KAT14 KAZALD1 KCNG3 KCNJ3 KDF1 KDM2B KDM8 KL KLF4 KLHDC3 KLHL12 KNG1 KRT27 KRTAP11-1 KRTAP19-3 KRTAP19-5 KRTAP19-6 KRTAP20-3 KRTAP20-4 KRTAP21-3 KRTAP26-1 KRTAP6-2 KRTAP8-1 KRTAP9-2 LAIR2 LALBA LAMB1 LAMP5 LAT LBX1 LBX2 LCP1 LEF1 LEUTX LHX2 LHX5 LHX6 LHX9 LIN28A LIPF LLGL2 LMO7 LMX1A LOXHD1 LRAT LRATD2 LRBA LRRC38 LRRC3B LRRC56 LSM12 LSR LTB4R LTBP2 LTK LVRN MAB21L2 MACROD2 MAFB MAGI1 MAL MAP1LC3A MAP3K13 MCM10 MCM9 MDFI MED6 MEGF8 MEIS2 MEIS3 MEOX2 METTL3 MEX3A MFF MFN1 MFSD2B MGA MGAM MGAT4D MIA3 MLNR MME MMP26 MN1 MNX1 MOCOS MORC1 MPEG1 MROH2B MRPL36 MRPS16 MRPS17 MS4A12 MSR1 MT1HL1 MTA3 MTCL2 MTG1 MTMR14 MTMR9 MTUS2 MX1 MYB MYG1 MYOD1 MYRIP N4BP2L2 NAA11 NACA2 NAGPA NAGS NANOGNB NAPSA NAT1 NAT8 NBPF15 NDUFS6 NEUROD1 NFIX NHLH2 NIBAN3 NIPBL NKAIN2 NKX1-2 NKX2-5 NKX2-6 NKX2-8 NKX3-2 NKX6-2 NLRP3 NLRP7 NPC1 NPM2 NPR3 NR2E1 NR5A2 NRN1 NRXN3 NSD1 NTF3 NTRK2 NXNL2 NXPH1 OOSP2 OR10G4 OR13C3 OR13C8 OR2A12 OR2A7 OR2AE1 OR2AG2 OR2G2 OR2Y1 OR3A2 OR4D11 OR4D9 OR51B4 OR51E1 OR51E2 OR51F1 OR51I2 OR52A5 OR52N5 OR52W1 OR5A2 OR6C6 OR6C75 OR6M1 OR6N2 OR7G2 OR9A2 OR9A4 OTP OTX1 OVOL1 OXCT2 OXTR PARPBP PAX5 PAX6 PCBP3 PCDH8 PCDHGC3 PCED1B PCIF1 PDCD1LG2 PDGFA PDPN PEG3 PGK2 PGR PHF2 PHLDA2 PHOX2A PHOX2B PIK3AP1 PIK3R5 PIP5KL1 PLCZ1 PLD3 PLEC PLEKHA7 PLIN2 PMPCB PMS1 POLH POM121L2 POU4F2 PPBP PPIE PPM1N PRDM12 PRDM14 PRDM6 PRLR PROB1 PRPH PRR15 PRR27 PRSS16 PSD PSMB1 PSMB4 PTGER2 PTGER4 PTMS PTPRB PTPRN2 PYDC1 PYY QTGAL QTRT2 RAB34 RABL2A RASSF1 RASSF10 RAX RBM22 RBM39 RCN1 RECQL5 RELA RET RFX4 RGS20 RGS9BP RHBDD1 RHBDL2 RILP RIPK4 RNASE12 RNF149 RNF19A RNF207 RNF39 RPGRIP1 RRP1 RTN2 RUNX2 RUNX3 RYR2 S1PR4 SAP130 SART3 SATB2 SCGB3A1 SCIMP SDR42E1 SELE SERAC1 SERF2 SERPINB3 SERPINB4 SERPINB9 SFMBT2 SFXN5 SHE SHH SHISA3 SHISA8 SIM1 SIM2 SIRT1 SIX2 SIX3 SKOR1 SKOR2 SLA SLC13A5 SLC15A1 SLC16A11 SLC18A3 SLC27A6 SLC30A5 SLC35D3 SLC35F3 SLC3A1 SLC4A11 SLC6A16 SLC6A3 SLC6A4 SLCO1A2 SLCO1B3 SLCO4C1 SLFN12L SLFN13 SMCO1 SNRNP200 SNRPC SNTG2 SOCS3 SOWAHA SOX18 SOX7 SP5 SP9 SPATA31G1 SPINT2 SPIRE1 SPOCK2 SPON2 SPRED3 SPRR2A SPTBN1 SRR ST7L STAG3 STAT4 STATH SYK SYNGR3 SYNPO2L SYTL1 TAC1 TAFA4 TARP TAS2R40 TBC1D8 TBL3 TBR1 TBX1 TBX2 TBX4 TBXT TCEA3 TCF4 TCP10L TDRD10 TEC TENM3 TENT5A TESPA1 TEX101 TFAP2C TGFBR3L THBD THSD7B TIMMDC1 TLR2 TLX1 TLX2 TLX3 TMCO6 TMEM106A TMEM176A TMEM176B TMEM200B TMEM207 TMEM219 TMEM59 TMPRSS11A TMPRSS2 TMTC1 TNFRSF10D TNFRSF17 TNFRSF9 TNFSF14 TOX2 TP73 TPBG TPD52L1 TRABD2A TRAPPC10 TRH TRIL TRIM58 TRIM72 TRIML1 TRIML2 TRMT1 TRPV5 TRPV6 TSPEAR TSPYL5 TSSK2 TTC3 TUBG2 TUSC3 TVP23B TWIST2 TXNRD1 UBAC2 UBAP2 UBXN6 UCP2 UGT1A10 UGT1A3 UGT1A6 UGT3A1 UNC5D UPF3A UROS USP17L1 USP17L4 USP36 UTP4 VENTX VHLL VMO1 VPS25 VPS51 VSX1 WDFY4 WDR72 WDR82 WFS1 WHRN WNK4 WNT10B WNT16 WNT2B WNT3 WNT3A WNT6 WRAP73 WT1 WWTR1 XPNPEP3 XRRA1 YY1AP1 ZAR1 ZFP64 ZIC1 ZIC4 ZMAT2 ZNF117 ZNF142 ZNF213 ZNF229 ZNF24 ZNF257 ZNF43 ZNF532 ZNF534 ZNF544 ZNF560 ZNF561 ZNF600 ZNF608 ZNF610 ZNF638 ZNF655 ZNF7 ZNF718 ZNF728 ZNF732 ZNF813 ZNF821 ZSCAN10 ZSCAN18 ZSCAN23 ZSCAN25 ZSCAN32 ZSCAN5A ZYG11A
Column: vdae023_suppl_supplementary_table_s4.xlsx-Sheet1-DIPG-695

Genes (832): A4GALT ABCC9 ACACB ACIN1 ACOXL ACSM1 ACSM4 ACTA1 ACTL7B ACVR2A ADAM12 ADAM2 ADAMDEC1 ADAMTS13 ADAMTS15 ADAMTS20 ADAMTS5 ADAMTSL3 ADCY8 ADCYAP1 ADH1C ADM ADRA1A ADRA2B ADRB1 AGXT2 AKR1E2 ALDH1A2 ALDH1A3 ALDH1L1 ALOX5 ALPI ALX1 ALX4 AMPD3 ANKRD18A ANKRD18B ANKRD27 ANKRD30BL ANXA2R APBB1IP APOBEC1 AQP8 ARHGAP17 ARHGAP29 ARSJ ATOH1 ATP5MC2 ATP9B AXIN2 B4GALNT2 B4GALT7 BAG3 BARHL1 BARHL2 BARX1 BARX2 BAZ2B BCL11A BCL6B BCR BIK BMP3 BMP4 BMP7 BNC1 BNC2 BOC BPTF BTNL8 C11orf87 C12orf76 C1QL3 C2CD4A C4BPA C6 CABS1 CACUL1 CAPN11 CAPZA3 CASP10 CASP8 CASR CATSPERH CATSPERZ CAV1 CAVIN1 CBLN2 CBX4 CC2D1B CCDC122 CCDC190 CCDC85C CCM2L CCN6 CCNA1 CCNO CCNY CD37 CDC50B CDH7 CDKN2A CDX2 CDYL CEBPA CELF4 CERKL CFAP20DC CFAP52 CFHR2 CHAT CHODL CLASRP CLDN11 CLDN5 CLDN7 CLEC14A CLEC4C CLIC6 CLPS CNIH3 CNN2 COL12A1 COL24A1 COMTD1 COQ9 COXFA4L2 CPNE5 CPNE8 CPT1A CR2 CRABP1 CRB3 CRMP1 CRYBA2 CRYBG1 CTAGE1 CTDSP1 CTNNA2 CTSV CUL7 CXCL12 CXCL6 CXCR4 CYP1B1 CYP26A1 CYP26B1 CYP27B1 CYP2E1 CYP4B1 DAPP1 DBX1 DCHS2 DDB2 DDN DDR1 DKK2 DLC1 DLX1 DLX2 DLX5 DLX6 DMRT1 DMRT2 DMRT3 DMRTA2 DNAJC22 DOCK8 DPEP2 DPPA2 DPPA3 DPRX DRAXIN DSP DUSP22 DUSP4 DYNC2I1 EBF2 EDEM2 EDNRB EFEMP1 EFNA1 EFNA3 EFNB2 EIF4E3 EME1 EMX1 EMX2 EOMES EPB41L4B EPHA5 ERG ERVV-1 ESAM ESR1 ESR2 ESRP1 ESRRG EVA1B EVX1 EVX2 FAM162B FAM167A FAM209A FAM209B FAM20A FAM43B FAM53B FASTKD4 FAT4 FBXL8 FBXW9 FCAMR FCGBP FERD3L FEZF1 FEZF2 FHL2 FLI1 FLOT1 FLT1 FOXA1 FOXA2 FOXB1 FOXB2 FOXC2 FOXD3 FOXE1 FOXF1 FOXG1 FOXI2 FOXI3 FOXL1 FOXL2 FOXL2NB FOXQ1 FRAT1 FRZB FUT5 FXYD7 FYRD1 FZD10 FZD2 FZD7 FZD8 GABRA4 GABRB2 GAD1 GAD2 GARIN4 GATA2 GATA3 GATA4 GATA6 GBX2 GC GCM2 GCNT2 GCNT7 GCSAML GDA GDF6 GDNF GFI1 GFRA2 GHSR GIMAP7 GJB2 GK2 GON4L GPR27 GPR37 GPR62 GPR65 GPRC5B GRIN2A GSC GSX2 H1-3 H1-5 H2AC16 H2BC13 H2BC18 H2BC3 H3-4 H3C10 H3C11 H3C13 H3C3 H3C6 H4C13 HAND1 HAND2 HAVCR1 HBE1 HBG1 HES3 HES5 HEXB HEY2 HHLA2 HK2 HMX2 HMX3 HNF1B HNRNPA0 HNRNPF HNRNPH1 HOOK1 HOXA1 HOXA10 HOXA11 HOXA13 HOXA2 HOXA4 HOXA5 HOXA7 HOXA9 HOXB2 HOXB3 HOXB4 HOXB5 HOXB6 HOXB7 HOXB8 HOXC10 HOXC12 HOXC13 HOXC4 HOXD1 HOXD10 HOXD11 HOXD12 HOXD13 HOXD3 HOXD4 HOXD8 HOXD9 HPS1 HPSE2 HRAS HS3ST3A1 HS3ST3B1 HSF4 HSPA2 HTR1A HTR1B HTR3D HTR3E HYDIN IER3 IFNA13 IGF2BP1 IHH IL12RB2 IL18R1 IL18RAP IL1R2 IL23R IL33R IL37 INSL4 IRF4 IRF8 IRX4 ISL1 ISL2 ISLR2 ITGA7 ITGA8 ITIH5 ITPR3 ITPRID1 KCNA4 KCNB1 KCNC3 KCNC4 KCNG3 KCNH3 KCNJ3 KCNJ6 KCNK9 KCNN1 KCNS3 KCNV1 KCTD1 KCTD12 KDM2B KIF4B KLF2 KLF4 KPNA7 KRI1 KRT26 KRT27 KRT34 KRT36 KRTAP19-5 KRTAP19-6 KRTAP20-3 KRTAP20-4 KRTAP8-1 KRTAP9-1 KRTAP9-2 LACC1 LAIR1 LAMB1 LAMP5 LBX1 LBX2 LEF1 LEUTX LHX1 LHX5 LHX6 LHX8 LHX9 LIMD2 LINGO2 LIPF LMF1 LMO7 LMX1A LOXHD1 LRAT LRRC10B LRRC3B LRRC56 LRRTM1 LSM12 LTBP2 LTBP4 LYG2 MAD2L2 MAFB MAGI1 MAL MAN1C1 MCOLN3 MCTP2 MDFI MEGF10 MEIOSIN MEOX2 METTL3 MEX3B MFF MGA MGAM MGAT4D MKX MLXIPL MME MMP25 MMP26 MN1 MNX1 MOCOS MOS MROH2B MROH8 MRPL36 MRPS16 MS4A3 MSR1 MSX1 MT1HL1 MTA3 MTMR14 MTMR9 MTUS1 MTUS2 MYG1 MYH1 MYH13 MYL12A MYO3A MYRIP NAA11 NACA2 NANOGNB NAPSA NBEA NDUFS6 NEFL NEFM NEK2 NELL1 NETO2 NEUROD1 NEUROG3 NFATC2IP NKX1-2 NKX2-1 NKX2-3 NKX2-5 NKX2-6 NKX2-8 NKX3-2 NKX6-2 NLRP3 NLRP7 NPAS1 NPAS2 NPBWR1 NPR1 NPR3 NPTX2 NPY NPY2R NR1H2 NR2E1 NR2F6 NR3C2 NR5A2 NRG1 NRN1 NTF3 NXNL2 NXPE2 NXPH2 OLIG2 OLIG3 ONECUT1 ONECUT2 OOSP2 OPLAH OR10G4 OR13C8 OR2AE1 OR2AG2 OR2K2 OR2T11 OR2Y1 OR3A2 OR4D6 OR4D9 OR51B4 OR51B5 OR51F1 OR51I2 OR52A5 OR52N4 OR52N5 OR52W1 OR5A2 OR6C75 OR6F1 OR7C2 OR8B2 OR8B4 OR8B8 OR8H1 OR9A4 OSR2 OTP OTX1 OTX2 OVOL2 PAPLN PAX1 PAX3 PAX5 PAX6 PAX7 PAX9 PCDH8 PCDHGC3 PDGFA PDPN PDX1 PFN1 PGK2 PHC3 PHF2 PHOX2A PHOX2B PIGR PIP5K1B PITX1 PITX2 PLCXD3 PLCZ1 PLEC PLIN2 PMP22 PMPCA PMPCB PNMT POM121L2 POU4F1 POU4F2 POU4F3 PPBP PPFIBP1 PPIE PRAC1 PRAC2 PRDM12 PRDM13 PRDM14 PRDM16 PRDM6 PRDM8 PRKCG PRLR PRMT8 PROB1 PRR15 PRSS16 PSMB4 PSMG2 PTF1A PTGER1 PTGER2 PTGER3 PTGER4 PTGR1 PTTG1IP RAB11FIP1 RAB34 RAB6C RASGRP2 RASSF10 RAX RBM22 RCAN3 RCN1 RELA REX1BD RFX4 RFX6 RGS9BP RILP RIOK1 RIPK4 RNASE11 RNASE12 RNF207 RNF220 ROBO3 ROR2 RPGRIP1 RPP25 RREB1 RSPO2 RUNX1 RUNX2 RUNX3 SACK1B SAMD11 SART3 SATB2 SCP2D1 SDR42E1 SELE SEPTIN10 SERPINB3 SERPINB4 SFMBT2 SH2D4A SHISA2 SHISA3 SHISA7 SHOX2 SIAH3 SIM1 SIM2 SIX1 SIX6 SKAP2 SKOR2 SLC13A5 SLC16A11 SLC18A3 SLC25A10 SLC25A39 SLC2A9 SLC32A1 SLC35D3 SLC35G2 SLC3A1 SLC4A11 SLC6A13 SLC6A16 SLC6A20 SLC6A4 SLC6A5 SLFN12L SLFN13 SLU7 SMCO1 SNRNP200 SNTG2 SOCS1 SOCS2 SOWAHA SOWAHC SOX14 SOX17 SOX7 SP140L SP8 SP9 SPAG6 SPHKAP SPIN1 SPINT1 SPIRE1 SPRR2A SPTBN1 SSTR1 ST6GALNAC2 STAG3 STAM STARD13 STATH STK17B STK3 STX8 SUN3 SYK SYTL1 TAC1 TACR3 TAFA4 TAL1 TBL3 TBR1 TBX1 TBX15 TBX18 TBX2 TBX20 TBX3 TBX4 TBX5 TBXT TCF24 TCF7L1 TEC TEX101 TFAP2A TFAP2C TFAP2D TGFBR3L THBD THOC5 THSD7B TIMD4 TIMMDC1 TLX2 TLX3 TMEM102 TMEM171 TMEM200B TMEM45B TMEM59 TNFRSF10D TNFRSF17 TNFRSF9 TNFSF11 TNFSF14 TNIP3 TOX2 TP73 TRABD2A TRADD TRIL TRIM43 TRIM43B TRIM58 TRIM67 TRIM72 TRIML1 TRIML2 TRPM3 TRPV5 TRPV6 TTC34 TTN TWIST1 UBQLNL UCN UGT1A10 UGT1A6 UGT1A7 UGT1A9 UGT2B4 UGT3A1 ULBP1 UNCX VAX1 VGLL2 VMO1 VPS25 VPS37B VSTM1 VSX1 VSX2 WHRN WNK4 WNT16 WNT6 WNT7B WRAP73 WT1 WWTR1 YARS1 ZBTB18 ZFHX4 ZFP64 ZFYVE28 ZIC1 ZIC2 ZIC4 ZIC5 ZNF215 ZNF229 ZNF24 ZNF292 ZNF445 ZNF560 ZNF562 ZNF577 ZNF655 ZNF7 ZNF710 ZPBP2 ZSCAN5B ZSWIM8 ZYG11A
Column: vdae023_suppl_supplementary_table_s4.xlsx-Sheet1-DIPG-717

Genes (812): ABCA7 ABCC9 ACACB ACP4 ACSL1 ACSM2A ACSM4 ACTA1 ACTL10 ACTL7B ADAD1 ADAM12 ADAM2 ADAMDEC1 ADAMTS13 ADAMTS5 ADCY4 ADGRF5 ADGRG1 ADM ADRA1A AFF3 AGAP2 AGXT2 AKR1A1 AKR1D1 ALDH1L1 ALOX5AP ALX1 AMPD3 ANGPTL3 ANKAR ANKRD30BL ANKRD61 ANXA2 ANXA2R AP1G2 AP1M2 AP3M2 APBB1IP APCS APOBEC1 APOM ARHGAP25 ARHGDIB ARMH4 ARSI ARSJ ATP2A1 ATP8B1 ATP9B AXIN2 B4GALNT2 B4GALT7 BAG3 BARHL1 BARHL2 BBS9 BCL2L10 BIN2 BMP3 BNC2 BNIP3L BOC BPTF BRD9 BTNL8 C10orf67 C12orf76 C17orf75 C1QL2 C1QTNF7 C1orf162 C2 C4BPA C5AR2 C9orf57 CABS1 CALHM6 CAPN11 CAPRIN2 CAPZA3 CARD8 CASP10 CASP2 CATSPERZ CAVIN3 CBR1 CBX4 CC2D1B CCDC18 CCDC190 CCDC82 CCDC91 CCL20 CCM2 CCM2L CCN6 CCNH CCNO CCNY CD14 CD151 CD200R1 CD34 CD37 CD69 CDH3 CDH7 CDKN3 CDS2 CELSR3 CEP97 CFAP20DC CFAP92 CFHR2 CHAT CHD8 CHODL CHRD CLDN10 CLDN11 CLDN17 CLDN18 CLDN5 CLDN8 CLEC14A CLEC2A CLEC4C CLIC6 CLIP1 CLPS CLSTN3 CNDP2 CNIH3 CNMD CNN2 CNR1 CNTRL COG5 COL12A1 COL24A1 COL6A3 COL8A1 CORO6 COX7B2 CPAP CPNE5 CPNE8 CPSF6 CPT1A CPT1C CR2 CRACR2B CRB3 CRP CRYBA2 CTDSP1 CUBN CUL7 CWF19L2 CXCL12 CXCR4 CYLD CYP11A1 CYP1B1 CYP26B1 CYP4B1 CYREN CYSLTR2 DAGLB DAPP1 DBX1 DCST1 DCST2 DDAH2 DDB2 DDR1 DDX42 DDX55 DEFA4 DENND1C DHRS2 DHRS9 DHX33 DIP2A DLC1 DLEC1 DLG2 DMWD DNAAF10 DNAJB7 DNAJC22 DNAJC28 DNASE1L2 DOCK7 DOCK8 DPEP2 DPPA3 DRAXIN DUS4L DUSP22 DUSP4 DYNLT5 EBF2 ECHDC2 EFEMP1 EFNA3 EFS EGLN3 EGR3 EIF2AK2 EIF3D EIF3E ELP3 EMC1 EME1 ENC1 ENPP2 EOMES EPHX3 ERCC3 ERG ESAM ESR1 ESR2 ESRP2 ESRRG ETF1 EVA1B EXOC3L2 FABP5 FAM107B FAM209A FAM209B FAM47E FAM47E-STBD1 FAM81B FANCA FASTKD4 FAT4 FBF1 FBLN7 FBXL12 FBXL13 FBXW9 FCAMR FCGBP FCRL1 FERD3L FGD5 FGF12 FKBP15 FLAD1 FLNC FN3K FNDC1 FOCAD FOXD4L1 FOXI2 FRMD4A FRMD4B FRMPD2 FZD1 FZD10 FZD2 FZD7 GABRR1 GALNT3 GBA2 GCM2 GCNT2 GCSAML GDA GFI1 GFRA2 GGN GHITM GIMAP7 GK2 GLB1L GMPPA GNA15 GNAT3 GNGT1 GP5 GPM6A GPR25 GPR62 GPR65 GRAMD1A GRM6 GSDMC GSN GTF2H5 GTSE1 H2AC1 H2AC16 H2BC1 H2BC10 H2BC13 H2BC3 H3C10 H3C3 H3C6 H3C8 HES3 HEXB HFE HK2 HLX HMGA2 HNF4G HNRNPC HOXA1 HOXA2 HOXA4 HOXA5 HOXB3 HOXB6 HOXD3 HOXD4 HP HRAS HRH1 HSD17B1 HSF4 HTR3D HTR3E IER3 IFNA13 IFNL4 IGFLR1 IGSF5 IL10 IL16 IL18BP IL18RAP IL1R1 IL20RA IL23R IL2RA IL31RA IL37 IL5RA INPP5J INSL4 INSRR IPO11 IQCF3 IQCF5 IRAK3 ISL1 ITGA2B ITGA7 ITIH2 ITK ITPRID1 JRK KALRN KAT14 KAZALD1 KCNA1 KCNA10 KCND2 KCNJ3 KCTD1 KDM2A KIAA1549L KIF2B KIF4B KIF6 KL KLF2 KLF4 KLHDC4 KLHL12 KLHL6 KPNA7 KRT10 KRT20 KRT23 KRT26 KRT27 KRT34 KRT36 KRT37 KRTAP1-5 KRTAP17-1 KRTAP19-5 KRTAP19-6 KRTAP20-2 KRTAP20-3 KRTAP20-4 KRTAP26-1 KRTAP4-6 KRTAP6-2 KRTAP9-1 KRTAP9-2 LAIR1 LAIR2 LAMB1 LAMB2 LAMP5 LARS1 LCP1 LCP2 LDHA LEUTX LHX6 LHX8 LIG4 LIN37 LIPF LMNTD1 LMO7 LOXHD1 LRAT LRRC3B LRRC3C LRRC56 LRRC70 LSM12 LTB4R LVRN LY6G5B LY6G6C LYZ LZTS2 MACROD2 MAD2L2 MAFB MAGI1 MAL MAP3K13 MAP3K7CL MAP3K9 MARCHF8 MCHR2 MCM9 MCTP2 MDFI MDM4 MEGF8 MEOX2 MFF MGAM MGAT4D MICB MIS18BP1 MLF2 MLXIPL MMP1 MN1 MOB3B MOGS MROH8 MRPL36 MRPS16 MRTFA MS4A3 MSR1 MTA3 MTCL2 MTFR1 MTMR9 MTUS2 MYADM MYB MYF6 MYG1 MYH1 MYO10 MYO15B MYO1G MYRIP NAA11 NACA2 NADK NAGPA NAPSA NBEA NBPF15 NCAM2 NCF2 NDUFS6 NFIX NHSL1 NIBAN3 NKAIN2 NKX2-2 NKX2-6 NLRP3 NLRP7 NODAL NPLOC4 NPM2 NPY2R NR5A2 NTRK1 NUAK2 NXPE2 NXPH1 OCIAD1 ODAD3 OOSP2 OR10G2 OR10G3 OR10G4 OR10P1 OR11A1 OR12D2 OR13C8 OR2A12 OR2AE1 OR2AG2 OR2C3 OR2G2 OR2G3 OR2J2 OR2V2 OR2Y1 OR4D6 OR4E2 OR51I2 OR52N5 OR5A2 OR6C6 OR6C75 OR6K2 OR7C2 OR9A4 OTP OTX1 OXTR PARVB PARVG PAX6 PCDH8 PCED1B PCIF1 PDE11A PDE6C PDGFA PDGFRA PDPN PEAR1 PFKP PGK2 PGR PHF12 PHF2 PHOX2A PHOX2B PIGR PIK3AP1 PITX2 PKDREJ PLCZ1 PLD3 PLEC PLEK PLIN2 PMPCB PMS1 PMS2 PNOC POLG2 POM121 POTEF POU4F2 PPBP PPEF2 PPIE PPP1R14D PPP1R3B PPP2R2A PPP2R5D PRAM1 PRAME PRDM8 PRLR PRMT8 PROB1 PROCA1 PRPH PRR15 PRSS27 PRSS3 PSCA PSMB4 PTGER4 PTMS PTPRN2 PYCARD QTGAL RAB11FIP1 RAB34 RASSF1 RAVER1 RCAN3 RCN1 REC114 REG3A RESP18 RETN RFX4 RFX8 RGL4 RGMA RGS20 RIMBP2 RIN3 RIPK4 RNASE11 RNASE12 RNF166 RNF17 RNF207 ROPN1B RPGRIP1 RPP25 RRP12 RTKN RUNX3 S1PR4 SACK1A SACK1H SART3 SBNO1 SCGB3A1 SCP2D1 SDR42E1 SELE SEPTIN10 SERPINB1 SERPINB9 SFMBT2 SFRP2 SH2D4A SHH SHISA7 SIAH3 SIM1 SKAP2 SKOR1 SLC12A5 SLC14A2 SLC16A11 SLC18A3 SLC25A10 SLC25A31 SLC28A3 SLC30A5 SLC35D3 SLC35G2 SLC3A1 SLC5A4 SLC6A16 SLC6A2 SLC6A20 SLC6A4 SLC9C2 SLCO1B3 SMCO1 SMYD3 SNRNP200 SNRPC SNUPN SORBS2 SOWAHC SOX10 SOX14 SOX18 SOX30 SP8 SP9 SPAG9 SPATA31D1 SPATA31G1 SPHKAP SPIDR SPINT1 SPIRE1 SPMIP6 SPRR2A SSTR4 STAG3 STATH STEAP2 STK17B SUCLG2 SULT2A1 SUN3 SYNGR3 SYNPO2L SYT6 SYTL1 TACSTD2 TAF6 TAFA4 TARM1 TARP TBC1D26 TBC1D28 TBX20 TBXT TCEA3 TCF4 TCF7L2 TCP10L TEC TENM3 TESPA1 TET1 TEX101 TEX30 TGFBR3L THSD7B TIMD4 TIRAP TLX2 TMC6 TMCO6 TMEM102 TMEM106A TMEM150B TMEM17 TMEM176A TMEM176B TMEM200B TMEM33 TMEM45B TMEM59 TMEM89 TMPRSS12 TMPRSS3 TMTC1 TNFAIP8 TNFSF14 TPD52 TRABD2A TRAPPC10 TRIL TRIM43 TRIM43B TRIML1 TRIML2 TRMT44 TRPV5 TRPV6 TSLP TTC3 TTC34 TTC7A TTPAL TXNRD1 UBQLNL UBR4 UCN UGT1A10 UGT1A3 UGT1A6 UGT1A9 UGT3A1 UNC5D UPP1 USHBP1 UTP6 VENTX VGLL2 VPS25 VPS37B VSTM1 VSX1 VWDE WDFY4 WIPI2 WNK4 WNT2B WNT3 WNT7B WRAP73 WSCD2 WWTR1 XPNPEP3 YARS1 ZAN ZAR1 ZBTB18 ZIC1 ZIC4 ZMAT2 ZMYM2 ZNF117 ZNF24 ZNF300 ZNF320 ZNF33A ZNF341 ZNF407 ZNF562 ZNF662 ZNF668 ZNF7 ZNF710 ZNF821 ZP2 ZP3 ZPBP2 ZSCAN10 ZSCAN32
Column: vdae023_suppl_supplementary_table_s4.xlsx-Sheet1-DIPG-718

Genes (782): ABCC4 ABCF2 ABCG1 ACACB ACAD9 ACBD3 ACE ACIN1 ACOXL ACP5 ACTA1 ACTBL2 ACTL10 ACTL7B ACTR8 ADA2 ADAM2 ADAM20 ADAMTS13 ADGRF5 ADM ADRA1A ADSL AFF3 AGO1 AGXT AGXT2 AIFM2 AKAP10 AKR1A1 AKR1D1 AKR1E2 ALDH1A2 ALDH3A2 ALOX12 ALOX5AP ALPI ANKRD36 ANKRD6 ANKRD61 ANKUB1 ANP32E AP1M2 APOBEC1 APOH APOL5 APOM ARHGAP17 ARHGAP25 ARHGAP8 ARHGEF33 ARK2C ARMH4 ARRDC5 ART3 ASB17 ASB18 ASCL3 ATF3 ATIC ATP11B ATP6V0A1 ATXN2L AVIL BABAM2 BAG3 BAK1 BANP BAP1 BARHL1 BARHL2 BBOF1 BBS1 BCL2L10 BCLAF1 BNC2 BNIP1 BPTF BRD9 BTLA BUB1B C17orf75 C19orf18 C1QTNF7 C1S C4BPA C4BPB C9orf57 CAMSAP3 CAMTA1 CAPRIN2 CARMIL1 CASP2 CATSPERB CATSPERH CC2D1B CCDC82 CCDC91 CCIN CCN6 CCNY CCR3 CCR4 CCR6 CD2 CD200R1 CD37 CDK5RAP2 CDRT15L2 CDS2 CEP290 CES5A CFAP141 CFAP20DC CFAP91 CFHR2 CHAT CHD8 CHID1 CHODL CIAPIN1 CINP CLDN11 CLDN17 CLDN8 CLEC2A CLEC4C CLIC5 CLIC6 CLIP1 CLPS CLPTM1L CLRN3 CLSTN3 COL24A1 COL2A1 COPS7B COQ9 CORO6 COX7B2 CPAP CPN1 CPNE1 CPNE7 CPSF1 CR2 CRACD CRACR2B CRYBA2 CRYZ CTAGE1 CTRC CTSV CUBN CUL4A CUL7 CWF19L1 CYP11A1 CYP11B2 CYREN DAPP1 DAZL DBX1 DCC DCLRE1C DCST1 DCST2 DEFA4 DGUOK DHRS2 DHRS9 DHX15 DHX9 DLX1 DMRTA2 DNAH14 DNAH3 DNAH8 DNAJB7 DNASE1L2 DNMT1 DOCK5 DOCK7 DOCK8 DPEP3 DPPA2 DPPA3 DPT DQX1 DRC9 DSG1 DSP DUS1L DUSP22 DYNC2I1 EBLN1 EDC4 EDRF1 EGR3 EIF2A EIF3A EIF3B EIF3D EIF3E EIF5B ELAC2 EMC1 EME1 ENAH ENTPD4 EOMES EPHA5 ERCC3 ERG ERVV-1 ESR1 ESR2 ESRRG ETF1 EVX2 EXOC2 FAM107B FAM149B1 FAM170B FAM186A FAM193A FAM209A FAM209B FAM20A FAM217A FASTKD4 FBF1 FBRS FBXL13 FBXO11 FBXW11 FBXW8 FBXW9 FER1L5 FERD3L FEZ2 FEZF1 FGD6 FHAD1 FKBP15 FLAD1 FLT1 FN1 FOXB2 FOXC2 FOXI3 FOXL1 FOXR1 FRMD1 FRMD4A FRMD4B FRMPD2 FUS FUT5 FYRD1 FZD10 FZD7 GABRR1 GAD1 GALNT3 GARIN4 GBA2 GBP7 GCM1 GCM2 GCNT1 GCNT2 GCNT7 GCSAML GFI1 GFRA2 GHITM GIMAP7 GK2 GLB1L GLUL GNAT3 GON4L GPC6 GPR141 GPR65 GRAMD1A GSDMC GSX2 GTF2F1 GTF2H5 H2AC1 H2AC16 H2BC1 H3-4 HCLS1 HDAC9 HES3 HHLA2 HMGA2 HMX3 HNF4G HNRNPC HORMAD1 HOXB3 HOXB5 HOXD3 HPS3 HRAS HSF4 HSPA2 HTR3D HYLS1 IER3 IFI16 IFNL4 IGF2BP3 IGSF5 IL10 IL17F IL18R1 IL18RAP IL19 IL1R2 IL1RN IL22 IL23R IL2RA IL31RA IL33R IL37 ILDR1 INPP4B IRF4 ITGAE ITPRID1 KARS1 KAT14 KDM4E KDM8 KHDC3L KIDINS220 KIF23 KIF6 KLHDC3 KLHDC4 KLRD1 KNG1 KPNA7 KRT36 KRT37 KRTAP19-5 KRTAP19-6 KRTAP24-1 KRTAP26-1 KRTAP6-2 KRTAP8-1 LECT2 LEP LEUTX LHX1 LHX8 LHX9 LIMK1 LIN28B LIPF LMNTD1 LMO7 LOXHD1 LRRC3C LRRC56 LRRIQ4 LSM12 LTA4H LVRN LY6G5B LY6G6C LY6G6F LYPLA1 MAEL MAK MAL MARVELD2 MATCAP1 MCM3AP MDFI MEIOSIN MEOX2 MEP1A METTL3 MFSD2B MGA MGAM MGAT4D MISFA MLANA MMP1 MMP26 MN1 MOGS MPIG6B MROH8 MRPL36 MRPS16 MRRF MSR1 MT1HL1 MTUS2 MYB MYG1 MYH13 MYOCD MYZAP NAA11 NABP1 NACA2 NADK NAGPA NANOGNB NAPSA NASP NAT1 NBPF15 NDST2 NDUFS6 NEDD4L NETO2 NEUROG1 NFATC2IP NIBAN3 NIPBL NKAIN2 NKX2-2 NLRC3 NLRP12 NLRP2 NLRP3 NOP53 NPC1 NR1I3 NR2E1 NR5A1 NRAP NRN1 NSD2 NUCB2 NUDCD1 NUP210L NUTM1 OPN1SW OPRM1 OR10G4 OR11A1 OR2A12 OR2AE1 OR2K2 OR2Y1 OR4D9 OR51I2 OR52W1 OR5C1 OR6M1 OR8B2 OSR2 OTP OTX1 PABPC1L PARPBP PAX6 PAX9 PBRM1 PCCB PCED1B PCIF1 PDE11A PDE6C PDGFA PDPR PHAF1 PHC3 PHF2 PHOX2B PIGR PIGS PITPNM1 PITX2 PJVK PKLR PLA2G2F PLB1 PLCL2 PLEKHS1 PLIN4 PMPCA PMPCB PMS1 PMS2 PNLDC1 PNLIPRP2 PNOC POLG2 POLH PON1 PON3 POSTN PPBP PPEF2 PPFIBP1 PPIE PPP1R14D PPP1R36 PPP2R1A PPP2R2A PPRC1 PPT1 PRAM1 PRH2 PRKD3 PRLH PRLR PRMT7 PRMT8 PROCA1 PRPF40B PRPH PRR15 PRR22 PRR5-ARHGAP8 PRSS53 PRSS55 PSEN1 PTCRA PTPRB PTPRM PTTG1IP PYDC1 QTGAL RAB34 RASSF10 RBAK RBFOX1 RBM39 RBM46 RCAN3 REC114 RELA REP15 RETSAT RFX4 RIOK1 RIPPLY3 RMND5B RNASE10 RNASE11 RNASE8 RNF111 RNF167 RNF17 RNF183 RNF207 ROPN1B RPGRIP1 RPN1 RREB1 RRN3 RRP1 RSPH9 RUNX2 RUSF1 RYR2 SACK1A SAMHD1 SAMM50 SAP130 SART3 SATB2 SCGB2A1 SCP2D1 SDHA SDK2 SDR42E1 SEMA4D SERPINA10 SERPINB13 SERPINB5 SERPINC1 SFMBT2 SFXN5 SHMT1 SHOX2 SIAH1 SIM1 SIRT1 SIRT2 SIX1 SKOR1 SLC14A2 SLC18A3 SLC22A12 SLC23A2 SLC25A26 SLC25A31 SLC25A52 SLC2A14 SLC2A9 SLC35G3 SLC39A12 SLC3A1 SLC6A16 SLC6A2 SLC9C2 SLCO1B3 SLTM SMCO1 SMIM31 SMPD4 SMYD3 SNRNP200 SNUPN SOHLH2 SOX17 SP9 SPATA21 SPATA31D1 SPIC SPINT2 SPIRE1 SRR SSTR4 ST7L STEAP4 STK17B STK3 STK31 SULF1 SULT1A1 SUN3 SUPT5H SYCE2 SYNPO2L SYTL1 TAAR8 TACC2 TAF6 TAFA4 TARP TAS2R14 TAS2R31 TAS2R40 TAS2R43 TBC1D26 TBC1D28 TBL3 TBX2 TBXT TCEA3 TCP10L TDRD9 TEAD3 TEKT5 TES TEX10 TEX101 TFAP2A TFF1 TGFBI TGFBR3 TGFBR3L THNSL2 THOC5 THSD1 THSD7B TIMD4 TMC6 TMC8 TMCO6 TMEM102 TMEM106A TMEM150B TMEM163 TMEM17 TMEM200B TMEM33 TMEM59 TMEM89 TMIGD1 TMPRSS12 TMPRSS3 TNFRSF11A TNFRSF17 TNFRSF9 TNIP3 TNP2 TPD52 TRABD2A TRERF1 TRIL TRIM22 TRIM43B TRIM72 TRIML1 TRIML2 TRPM6 TRPV6 TSNAXIP1 TSPYL5 TTC3 TTI2 TUBAL3 TUBB3 TUBG2 TVP23B TXNRD1 TYW3 UBAP2 UBAP2L UBR4 UGGT2 UGT1A6 UGT1A7 ULBP3 UPF3A UQCRC2 UQCRHL URI1 UROS USP18 USP36 UTP4 VARS2 VHLL VNN1 VPS16 VPS25 WASHC2C WDFY4 WDR55 WDR91 WFS1 WIPI2 WNK4 WNT16 WTAP WWTR1 XPNPEP3 XRRA1 YARS1 ZAN ZAP70 ZAR1 ZFP1 ZFP14 ZIC1 ZIC4 ZMYM2 ZNF114 ZNF117 ZNF142 ZNF202 ZNF213 ZNF286A ZNF302 ZNF320 ZNF33A ZNF534 ZNF541 ZNF577 ZNF586 ZNF618 ZNF638 ZNF655 ZNF689 ZNF699 ZNF7 ZNF705A ZNF766 ZNF80 ZNF821 ZNF839 ZP2 ZSCAN23 ZSCAN32
Column: vdae023_suppl_supplementary_table_s4.xlsx-Sheet1-DIPG-720

Paper: PMC10926944 (part 7 of 10)
